Gene lists read by software from the paper's tables and supplementary files (Rummagene). Names were converted to human gene symbols, whatever the organism studied; row order is not kept.

Genes (10): AKT1 CXCR4 ESR1 HIF1A HSP90AA1 JAK2 NFKB1 PIK3R1 STAT3 TLR4
Column: ijms-26-11203.nxml-Table_1-Name

Paper: PMC12653015
